Paper: PMC3328512
Source: Rummagene, which extracts columns of genes from supplementary tables. Genes are given as human symbols even where the study used another organism, and not in the table's order.

Column: v1.xml-Table_3-Gene_Symbol
Genes (26): THBS1 ATF3 EPAS1 KLF4 CCN2 TAGLN CYP1B1 HSPA2 GADD45B GCLC C3 GDF15 TOP2A TRIM16 IER3 BHLHE40 SELENBP1 TSC22D3 IGFBP3 COL5A2 AGR2 SFRP1 TIMP1 PSMB8 VCAN HPGD

Column: v1.xml-Table_4-Gene_Symbol
Genes (20): TGFB3 IGFBP5 TIMP1 TGFB1 BHLHE40 MMP3 CCN2 TOP2A THBS1 IGFBP3 TGFB2 MAPK1 IER3 VCAN MAP2K6 MAPK3 MMP2 ATF3 GADD45B IGFBP7
